Paper: PMC7868134
Source: Rummagene, which extracts columns of genes from supplementary tables. Genes are given as human symbols even where the study used another organism, and not in the table's order.

Column: nihms-1636768.nxml--Gene
Caption: proliferation and differentiation, MSI2 reprograms the metabolic profile of BC CML by regulating BCAT181, **Table 6**  Multifunctional oncofetal RNA-binding proteinsSTAU2MSI2Tetraspanin 3 TSPAN3NUMBBCAT1LIN28LIN28BmiR-150LIN28AIGF2BP1IGF2BP1,3IGF2BP2IGF2BP3
Genes (8): IGF2BP1, IGF2BP2, NUMB, BCAT1, MSI2, IGF2BP3, STAU2, LIN28A
